Source: Rummagene, which extracts columns of genes from supplementary tables. Genes are given as human symbols even where the study used another organism, and not in the table's order.

Genes (5): CD40, CD22, CD80, CD37, FCER2
Column: mjhid-2-2-e2010011.nxml--Antigen
Caption: **Table 1**  Newer monoclonal antibodies potentially useful for chronic lymphocytic leukemiaCD20CD23CD22CD80CD40CD37

Paper: PMC3033144
